Source: Rummagene, which extracts columns of genes from supplementary tables. Genes are given as human symbols even where the study used another organism, and not in the table's order.

Genes (168): A1BG ACTA1 ACTA2 ACTB ACTBL2 ACTC1 ACTG1 ACTG2 ADIPOQ AFM AFP AGT AHSG ALB AMBP AOC2 APOA1 APOA2 APOA4 APOB APOC1 APOC2 APOC3 APOC4 APOD APOE APOH APOM ATMIN ATRN AZGP1 B2M C1QB C1QC C1R C1S C2 C3 C4BPA C4BPB C5 C6 C7 C8A C8B C9 CAMP CD14 CD44 CD5L CEL CENPE CFB CFD CFH CFHR5 CFI CFP CILP CIT CLEC3B CLU COL1A1 COL1A2 COL3A1 COMP CP CPB2 CPN1 CPN2 CRP CXCL6 DNAJB5 DYNC2H1 ECM1 F10 F12 F13A1 F13B F2 F5 F7 F9 FBLN1 FCGR2B FETUB FGA FN1 GC GDA GP1BA GPLD1 GPX3 GPX6 GSN HABP2 HBA1 HBE1 HBQ1 HBZ HGFAC HMCN2 HPX HRG IARS1 ICAM1 ICAM3 ICOSLG IGF1 IGF2 IGFALS IGFBP2 IGFBP3 IL1RAP ITIH1 ITIH2 ITIH3 ITIH4 JCHAIN KANK2 KIF19 KIF5C KIFC2 KLKB1 KNG1 KRT3 KRT9 LRG1 LUM LYZ MCL1 MRTFA MST1 PEPD PF4V1 PGLYRP2 PKD1L3 PLG PLTP POLK PON1 PRG4 PROC PROS1 QSOX1 RBP4 SCIN SELENOP SELL SERPINA3 SERPINA5 SERPINA7 SERPINC1 SERPIND1 SERPINF1 SERPINF2 SERPING1 SFTPB SHBG SOD3 STAT5A TF TFRC THBS1 THBS4 TTC13 VTN VWF
Column: mmc5.xlsx-PeptideResults_withGeneInfo-Unnamed_8
Caption: and post-glucose sera (ten downregulated and 11 upregulated in hibernation compared with post-glucose serum; **Data S3**)  Data S3. Serum proteomic differential expression dataThe table contains all 227 proteins identified in the serum and each of the three treatment comparisons. Highlighted lines are differentially expressed in that comparison and the different colors identify the comparison in which they are significantly differentially expressed. Log fold change (logFC), average expression (AveExpr), absolute t-statistic (t), p-value (P.Value), false discovery rate (BH), and B-statistic (B) related to Figure 3, STAR Methods

Paper: PMC9617460
